Paper: PMC13722702
Source: Rummagene, which extracts columns of genes from supplementary tables. Genes are given as human symbols even where the study used another organism, and not in the table's order.

Column: v1.xml-Table_1-Transcription_factors
Genes (5): SREBF2 STAT1 STAT2 STAT3 STAT6
